Paper: PMC12089630
Gene lists read by software from the paper's tables and supplementary files (Rummagene). Names were converted to human gene symbols, whatever the organism studied; row order is not kept.

Column: 12672_2025_2570_MOESM5_ESM.xlsx-Sheet1-Unnamed_0
Genes (12): CASP8 CASP3 IL1B NFKB1 HSP90AA1 MAPK3 MAPK1 PTGS2 IL6 TNF GSK3B JUN

Column: 12672_2025_2570_MOESM5_ESM.xlsx-Sheet1-Unnamed_1
Genes (11): TNF CASP3 JUN AKT1 BCL2 MAPK1 IL6 MAPK3 TGFB1 NFKB1 IL1B

Column: 12672_2025_2570_MOESM5_ESM.xlsx-Sheet1-Unnamed_2
Genes (11): AKT1 PTGS2 MAPK3 CASP8 CASP3 MAPK1 IL6 IL1B NFKB1 JUN TNF

Column: 12672_2025_2570_MOESM5_ESM.xlsx-Sheet1-Unnamed_3
Genes (10): MAPK3 PTGS2 JUN CASP8 NFKB1 TNF IL1B IL6 MAPK1 AKT1
